Source: Rummagene, which extracts columns of genes from supplementary tables. Genes are given as human symbols even where the study used another organism, and not in the table's order.

Genes (40): ASXL1, DHX33, EXOSC6, ASB16, DCAF5, HSCB, EHD1, KCTD2, SHB, PEX5, CDK2, PTPRJ, FAHD2A, XXYLT1, FMOD, ENOX2, BTBD9, MON2, CASP2, WWOX, RPL22, TAF12, GORASP1, CNOT1, LTBP3, MED28, CDK11B, GALNT3, ZNF428, ADM2, GSTK1, CNN2, SOX4, CEP89, P4HA2, CERK, ZDHHC8, CHRNA4, ERGIC3, SNX27
Column: cddis2013211x6.pdf-204-ENST00000310074
Caption: Click here for additional data file

Genes (40): CEMIP, VCAN, CPSF1, SLC35A2, FBLN1, ADAM12, DUSP6, PPP6R2, ADAM17, ZNF264, H2AB2, ZNF76, NYX, AP3D1, VANGL1, C8orf33, MAGED2, GNPDA1, EIF4G1, MMAB, BCR, MFAP5, DDX49, OTUD4, SRSF2, APMAP, MARK2, DPAGT1, DCAKD, OSBPL6, VARS2, MSRA, ZNF395, IVD, ZNF629, TRIM32, SRRM1, CD79A, CHD8, ABCB9
Column: cddis2013211x6.pdf-205-ACAN
Caption: Click here for additional data file

Genes (42): IER3, TCEA1, C20orf204, BICD2, ARRDC1, CLASRP, SLC25A39, RPN2, IRAK3, NUAK2, CD59, HK3, ARHGEF10, TUBB6, HK1, IFITM2, EIF3B, PHB1, PANX1, FN1, IQSEC2, RHOG, SLC25A1, DGKA, CRACR2A, NAB1, FBXO17, HPRT1, RSPH9, KLF9, PTPN2, KCTD1, NFE2L2, TPM3, ZNF551, UBE2L3, MTMR1, MAN2B1, B3GAT3, PDIA6, MAB21L2, GGT1
Column: cddis2013211x6.pdf-206-GRIPAP1
Caption: Click here for additional data file

Genes (40): GLTP, NUP50, PSMC4, KLHDC3, PSMD2, ESRRA, TSPAN4, SPSB3, CDK5, AKAP12, ACTR1B, TPM3, PTPRA, HDLBP, SLC12A2, ERC1, ARF3, ZNF619, HMCES, RPL3L, DDI2, NPLOC4, SSX5, CD7, EMC4, SRFBP1, CCT6A, METTL2B, NR2F2, EPHA4, MAN2A2, RPL34, FBXO46, CYB5R3, FBXO7, SEC14L1, IGFBP5, AMFR, BAK1, DUSP9
Column: cddis2013211x6.pdf-207-FBXW8
Caption: Click here for additional data file

Genes (35): FBXO45, EMP3, ARIH1, PPARA, PFDN2, HOXB6, ZFX, LRFN4, NCAN, SRSF7, LRRC14, PHB1, PDLIM2, POLR2F, SMARCC1, OXER1, TOLLIP, GID4, KBTBD4, AP2A2, HNRNPU, PAIP2B, SPECC1L, TOMM34, MMACHC, URM1, HINT2, RSL1D1, RHNO1, TES, APOL2, VPS39, TBC1D2B, PITPNA, TRPS1
Column: cddis2013211x6.pdf-208-API5
Caption: Click here for additional data file

Genes (30): UNC13D, ARRDC2, ZNF213, ZNF623, PDCD7, IL9R, AP3S2, LZTS1, ZNF414, NUDCD2, SAP30BP, BABAM1, SECTM1, IGFBP5, R3HDM2, CAPRIN1, PSMA6, CLDN3, TPM3, DHX9, SNX29, MYBL1, SYVN1, TRNAU1AP, CCT7, POMT1, AZGP1, SNUPN, PARP10, RABEP2
Column: cddis2013211x6.pdf-209-THC2691276
Caption: Click here for additional data file

Genes (36): RPS3A, SCARB2, RPL31, TMEM126A, RANBP3, GOLGA1, PCBD2, ACTG1, CCNB1IP1, LSM4, BUD31, AEN, MLX, SENP1, PCBP1, MRPL48, ZNF597, DGKH, ACAP3, GNG7, UBXN6, GEMIN7, DCTPP1, SAP18, NIPAL3, CMSS1, RBM8A, CCDC120, ACOT2, TBL2, HINFP, PML, TFB1M, HSD17B7, RPL9, OTUB1
Column: cddis2013211x6.pdf-210-A_24_P281504
Caption: Click here for additional data file

Genes (43): RPL24, FBRS, PPP1R10, PDHA1, KDELR1, RPS19, ZDHHC3, RTN2, ZNF317, PINX1, POLR2J2, CHRNA10, HINFP, SERBP1, FAM20B, RPL6, EMC8, DRAP1, DDX50, CFAP298, CAVIN3, PMEL, GTPBP8, SH3YL1, MNMIP1, ZNF140, RETREG1, MCTS1, RPL30, RIOK1, GGTLC2, RPL34, XPO1, KLHL36, ST6GAL1, COX7A1, GLT8D1, CA14, PSMG1, CCNYL1, HCN2, KRTAP2-4, AGPAT3
Column: cddis2013211x6.pdf-211-TRAF7
Caption: Click here for additional data file

Genes (36): RSRC1, MTSS2, INTS6, PRKCI, PSCA, GSTT2, MICA, CD164, FAM24B, PCYOX1L, PRDM2, CTPS2, COX11, KANSL1, CHCHD1, GPRC5A, CDC73, ZNF644, IFTAP, SNRNP27, CNNM2, HSPB7, PIKFYVE, TSPAN31, PPME1, ROR1, ESCO1, ZNF148, PDS5A, SACK1H, ANKAR, PRELID3B, GCAT, EDRF1, PALS1, CLDND2
Column: cddis2013211x6.pdf-212-SPP1
Caption: Click here for additional data file

Genes (41): RABL3, MSX1, H2AC6, LRP11, EPC1, PEX7, PPME1, CYP51A1, PHF20L1, AFF4, MRPL44, TAMALIN, SMIM7, ADIPOR1, PTGS1, USP33, LRCH2, FAM149B1, ACBD5, CDS2, ZNF436, FXR1, JAM3, KLC4, CORO2A, RO60, SPATA7, PRR29, C17orf67, SRSF1, VMA22, RBM26, ROR1, ZSCAN26, SLC33A2, OSGIN2, TGIF2, LOXL3, PHF14, HSD17B11, KCTD10
Column: cddis2013211x6.pdf-213-DCLRE1C
Caption: Click here for additional data file

Genes (43): HIPK1, RNF7, RCAN3, PURA, YWHAZ, GIT2, SMOC1, COMMD6, DNM1L, HSD17B14, SPAST, ANXA7, CDK19, MYOZ2, SLC1A7, NOXA1, GPN3, CKLF, BAG1, PPP1R21, SH3RF1, GTF2A2, MAGEE1, TULP4, ME2, TSLIG3A, RAB6A, BOLA1, DZIP1, ITGAL, JADE3, TGFB2, PPP3CA, GOSR2, INTS3, EXOSC1, MTR, DDX6, KCNK6, ZDHHC24, ROMO1, APCDD1L, TMEM143
Column: cddis2013211x6.pdf-214-FLJ36032
Caption: Click here for additional data file

Genes (43): SKA2, CPSF3, MYOZ3, TMEM8B, MLYCD, PACC1, KIF1C, HIP1, KIF16B, TSN, RAB31, LIMK1, SUPT7L, ZNF532, CRIPT, PPFIA1, SMN2, PRDX1, RNF185, MON1A, WHRN, ZYG11B, RNF123, NBPF14, SERGEF, LTB4R2, MAPDA, CHPT1, ZNF17, SMOX, KHSRP, UXS1, ZNF709, DCAF4, FBXO9, NACC1, ARID5B, PEX11A, HDAC5, FGL2, IK, SLC4A7, AFTPH
Column: cddis2013211x6.pdf-215-PGK1
Caption: Click here for additional data file

Genes (46): ACTB, DAP, ADCY3, TBX19, TGFBR2, POFUT2, HGS, MFAP2, RETREG3, ILRUN, ZMAT2, UBE2Z, CAMK2D, SEMA3B, MUL1, TMEM18, MAN2B2, NFKBIB, UQCRQ, ZNF609, GAK, CYB561D1, SCAMP3, TMUB2, TRIM69, ADPGK, LATS2, GSTA4, CKAP4, PLEKHA4, SOFU1, LMAN2, HIF3A, RAB11FIP4, EXOSC6, PNPT1, ATP5PF, SLC1A4, P3H4, GIPR, MBTPS1, ZBED1, EIF2AK1, PDIA3, KCTD9, TBC1D5
Column: cddis2013211x6.pdf-216-GJC1
Caption: Click here for additional data file

Genes (42): ZSCAN25, EPHA4, TTBK1, POLR3A, AGBL5, SLC22A15, PCDH1, TSPAN17, CACNA1B, MTCH1, BNC2, SMDT1, POFUT3, PKIA, EMSY, PPP1R3F, LIPG, GOSR2, SNX12, LAMB3, TNK2, CTNND2, IFI6, POLR2L, APOM, MAPK3, FAM131C, BTN2A2, PLPP3, NTHL1, OGFOD2, GNPNAT1, CCT8, IRAK1, FXYD2, EXTL1, PTK7, PHYKPL, BAALC, ZNF710, ASB13, CLMB
Column: cddis2013211x6.pdf-217-CR627188
Caption: Click here for additional data file

Genes (40): RBBP6, CRBN, NDEL1, WDR1, EIF4B, SPG7, ASIC1, RTP4, KLF6, CEP41, LIFR, TUBA3D, DARS2, CCN4, DYNC1H1, ANKRD2, ZNF318, HMGB1, CASQ1, LMAN2, JRK, CSNK2A1, SCARB1, OSBPL10, TGOLN2, DUSP22, GBP4, ATXN7L2, CDK11B, VCP, FANCC, CDC42, PAFAH1B3, CCR5, D2HGDH, EXOC3L1, NDUFA2, FZR1, RRS1, PACSIN2
Column: cddis2013211x6.pdf-218-WDR6
Caption: Click here for additional data file

Genes (42): TBC1D20, KRT84, BCR, DDX56, PAK4, MIEF1, BMS1, NRAS, RAC2, ATF2, SELENOI, UBE2Z, AGAP4, ZNF562, TMEM164, CLN3, CDCA7L, LRP10, CENPF, USP22, HOXD1, AFAP1L1, MYEOV, EGLN1, PTPRS, DIAPH2, SPTBN1, RETNLB, CENPP, TPST1, RIPOR1, DNAH1, CD58, XYLT1, CD82, ASB6, ANAPC5, SH3BP5L, TBC1D5, EPHX2, NRP2, EIF4E2
Column: cddis2013211x6.pdf-219-WDR37
Caption: Click here for additional data file

Genes (46): MEDAG, THBS2, DNASE2, RPL13, IRGC, CDC37, SLC66A2, ADCY6, HOXB7, RBM22, SLC35A2, CYTH1, HDDC2, SLC2A4RG, PHLDA1, VILL, LHFPL2, MARVELD2, TPCN1, RYBP, EML2, SDHA, MMP19, PSMC2, SFI1, FABP5, COASY, RNF135, CEMIP, STK4, ASB1, PRR15, ILDR1, GPR39, TAGLN2, CDK3, KLF11, IFT46, ATP10A, LPIN2, TNIP2, LRP10, APH1A, STEAP3, INPPL1, HLA-F
Column: cddis2013211x6.pdf-220-AK025818
Caption: Click here for additional data file

Genes (38): DDX42, MMP14, POLR3B, HIPK1, PDIA3, ULK1, B3GNT7, CHRM1, SRSF5, TSR2, PIGC, MRGPRF, MRPL22, MPV17, TPI1, SHISA5, ST8SIA2, MAPT, APEH, NXNL1, RNPEP, EI24, PTP4A2, FKBP9, SPTLC2, ABCA6, CLDN23, SNX19, KRTAP4-7, SLC17A9, NPEPPS, PLCD3, SFTPA1, COX4I1, PODN, USP40, NMRK1, UBL7
Column: cddis2013211x6.pdf-221-NUDT8
Caption: Click here for additional data file

Genes (34): FKBP11, WDR43, ZBTB5, SFXN4, GPANK1, ACP2, SIRT3, SUPT4H1, BCAT1, GCK, TMBIM1, LRRFIP1, FGD2, SULT1A4, RPL13, HTT, ESRP1, SMG8, HMGXB4, NPR1, PEMT, RPS2, GIGYF1, MRPS27, FOXD3, RAC2, CSNK1G1, MLEC, RPL7, HLA-C, ENPP7, RER1, SRA1, RMND5B
Column: cddis2013211x6.pdf-222-TAAR2
Caption: Click here for additional data file

Genes (36): SRSF1, PRSS33, CSNK2B, DPF2, SPATA18, DCAF7, MDH2, TMX2, FAAP20, OPCML, DIS3L2, FKBP10, IPO8, RC3H2, TRIM5, PSORS1C2, RAI1, FZR1, VAC14, FUBP1, DENND6B, FLAD1, ZNF747, ACTR8, TFF1, KRTAP6-3, TWIST1, DCTD, RAX2, ZNF93, TSPAN14, TONSL, TSSC4, MRPL53, HTR3A, RIC8B
Column: cddis2013211x6.pdf-223-MSN
Caption: Click here for additional data file

Genes (41): FIS1, ZFAND3, INTS4, HEATR3, POLE, SERPINE2, DHX34, LYRM4, PPT1, EEF1A1, NDUFS2, CABLES2, UBE2L3, FANCF, RRH, ZNF592, SEPHS1, PNMA2, ZNF512B, MSH3, KRT19, SMUG1, USP31, SMARCC2, OBSCN, ACVR2B, DMWD, ZNF688, VMO1, ZNF397, TRAPPC12, RANBP10, RBMXL1, COPG1, EIF3C, ZNF276, PRICKLE1, PSMG2, HMOX2, CHST14, CAPZB
Column: cddis2013211x6.pdf-224-DEDD
Caption: Click here for additional data file

Genes (41): MRPS28, GTF2IRD1, RPL4, RPS17, MAX, SRSF9, ZNF607, FUT6, TERT, CARS2, NME1, GNL3L, RAB1B, CPNE3, TMEM86B, RELT, APOL6, EIF4A1, ANAPC1, SAE1, SURF2, IAPP, MRPL2, RPP21, ZC3H4, NUP205, RPL30, ERF, ASL, EIPR1, MME, CCDC120, MRPL52, RBMX2, CDK20, ATRAID, RPL22, SERBP1, ABCB6, USP7, MRPS15
Column: cddis2013211x6.pdf-225-GSK3A
Caption: Click here for additional data file

Genes (45): NPFF, GALK1, NIF3L1, PSPC1, RPL35, RPS20, CCT2, CFLAR, NDUFA12, TPGS2, DKC1, HDAC4, RANGRF, MOSMO, ZP3, SRR, ARHGAP23, SSNA1, ICOSLG, NAGS, VAT1, PHAF1, HMGCL, TRIM65, DFFA, RNF8, HSD17B7, RPL21, RPL32, RPL10A, NPM1, EID2, ACTL6A, WDR55, TAF6, RPL14, NEURL1, DCTN2, SFXN5, TBCC, MTHFSD, MECR, DDX19A, RHNO1, CTSE
Column: cddis2013211x6.pdf-226-PIGT
Caption: Click here for additional data file

Genes (39): ALDH6A1, IL23A, MRPS16, MED6, ZNF273, RAB3A, TMEM140, ATP6AP2, SF3B1, DOCK1, TLCD3B, AADAT, CCDC91, CLNS1A, TMEM237, LGALS8, KDELR2, AGA, PTPN12, PGM2, FAM217B, MAPK1IP1L, LRRC47, SMG1, TRAF5, UPK1A, PRH2, FCHO2, BAG5, C3orf38, GPRC5C, KCTD20, RP1L1, XRCC5, ZNF184, ENTPD2, TRIM59, ARRDC3, ACSL3
Column: cddis2013211x6.pdf-227-RPL35
Caption: Click here for additional data file

Genes (39): BRWD1, PI4K2B, CD55, CRYZL1, S1PR5, TALDO1, CAMLG, NUDT21, HOXA9, KDELR2, HAPLN3, TM7SF3, STAG2, NOTCH4, SIRPG, TLE4, ZNF280C, UCHL5, PAWR, PTGES3, SUZ12, PAPPA, PPM1A, LLPH, HDLBP, DTD1, HDAC2, GPRC5A, STAMBPL1, SGO2, NKTR, GOLM2, NOP58, APC2, RBL2, TRIM52, ZNF681, CKAP2, ZBTB6
Column: cddis2013211x6.pdf-228-LOC152719
Caption: Click here for additional data file

Genes (41): TBC1D7, HSD17B11, MAP3K5, CYB5D2, ATP6V1E1, MLLT6, ZNF26, AP3S1, CX3CL1, FOXC1, KPNA6, BST1, CYP51A1, PECR, PPP1R12A, PLEKHA3, PCGF6, SYT11, PPP1R2, ZCCHC17, PROS1, MLH3, RUNDC3A, SOX8, AKR1C1, HNRNPU, ITGA2, YPEL2, RBM17, USP6NL, NUP133, PTEN, CRYBB3, CCNYL1, EAF2, PYCR2, HIP1R, VPS29, AHCTF1, SLC30A5, SNRPA1
Column: cddis2013211x6.pdf-229-AI042308
Caption: Click here for additional data file

Genes (42): ERLIN2, TMTC1, ZDHHC21, CDH1, SLC25A51, TOMM70, VCL, RNF19A, KMT5B, CUTA, SPAG9, KDM5D, CDC42SE2, SRP19, GDI1, DUSP3, MED10, YIPF5, FAM53C, ZC4H2, IRAK4, STC2, NEK6, TMEM158, TM9SF2, PSMD12, PAPOLA, ACCS, RAP1B, PTPRM, VBP1, IGF2, BAD, PIK3R4, REXO2, MIER1, ZBTB35, BMP6, TMEM141, ESD, SEC61B, MTMR2
Column: cddis2013211x6.pdf-230-RILP
Caption: Click here for additional data file

Genes (37): OAZ1, DTX3, MIEF1, POGLUT3, RIC1, ATG12, SRP9, PPP2CB, STX17, SLC2A10, ECHDC3, RAPH1, TRIM32, STK32B, RNF215, SLC46A1, UNC45A, ANKRD53, ATP5PD, SWAP70, MTG2, ALMS1, TRIM41, SERP2, RHOF, DGCR6L, MRPS10, ORC6, NEU4, CALCOCO2, SCNM1, MGAT1, GON7, ERCC3, PSPH, AP2A2, SCYL1
Column: cddis2013211x6.pdf-231-CCS
Caption: Click here for additional data file

Genes (44): PACS2, SMG1, CA13, PSMA7, GOT2, HSPA5, RP2, GORASP2, MLXIPL, MZF1, CDH23, NDUFA8, GPX7, SPATA18, LRIG3, PURB, ASRGL1, UHMK1, CERCAM, RAB40C, EIF2AK2, NUCLEOLIN, SAP30BP, PDPK1, NXN, BCR, PHF2, CLCN6, MCAT, TMEM43, UBAC2, LSG1, NGB, ASPM, ALDH1B1, IPO5, TEX261, BEX4, LAMA5, CDK5RAP1, BTBD9, GSC, HAAO, TTLL1
Column: cddis2013211x6.pdf-232-AF088076
Caption: Click here for additional data file

Genes (37): AGPAT4, LYRM4, PIP5K1A, BTG1, ZW10, TMTC4, LOXL2, H3C1, PXDN, APOOL, ZNF346, FADD, ITPKC, FXR2, MRPS6, TEX10, NSMCE4A, LBR, NBPF11, PARP8, GMPPB, KMT2C, PIERCE2, PPIA, FAM90A1, DAP, EFEMP1, KLC3, MAEA, ZGPAT, PREX2, TTC12, PACS1, SCAP, TMBIM1, GBA1, CTNNA1
Column: cddis2013211x6.pdf-233-RTF1
Caption: Click here for additional data file

Genes (36): GRPEL1, TLX2, IGF2BP2, KLF13, PDGFRB, ELAC2, CACNG7, USP11, ZNF746, AMOT, COPE, DCANP1, BRD3, MOCS1, FBF1, STEAP3, LSM14B, SLC7A6, AP1S1, INO80B, SGSM3, YTHDC2, VASP, METTL22, TPM3, DCTD, MEF2B, CFAP410, CYB561A3, PSIP1, FBH1, ZNF646, MTCL2, GAK, SHOX2, MXD1
Column: cddis2013211x6.pdf-234-THC2766373
Caption: Click here for additional data file

Genes (37): TOP1MT, SRA1, TNIP1, SLC22A17, KCNJ14, BCL2L13, FMN2, RNPEP, CDC42BPA, WDTC1, RPN1, UBIAD1, SLC30A2, PPRC1, WASF2, TTC17, SLC20A1, TGIF1, COL3A1, MTG2, C1RL, FAM111A, PTK2B, MAN1B1, MED8, MICAL2, RSPH6A, BRI3BP, GPR161, CACNB3, GCM1, LRSAM1, OXNAD1, GGCX, CD44, VPREB3, NDRG1
Column: cddis2013211x6.pdf-235-AFF4
Caption: Click here for additional data file

Genes (38): KLHL36, GRIN1, PIP5K1A, GLI4, AKT2, DDX52, TMEM35A, AAK1, ADAMTS2, CDH24, TUBB3, NBPF11, METTL2B, TMEM184B, ATP6AP1, ROGDI, TMEM40, CCDC57, LAMB1, ASCL5, SFXN5, PRMT2, COQ8B, COPE, CPNE6, UBE2O, ASB8, ROM1, CORO7, ZNF337, HTT, SLC27A3, PLEKHG2, RNF216, RAB8A, CYP4F2, SINHCAF, BOK
Column: cddis2013211x6.pdf-236-A_32_P225647
Caption: Click here for additional data file

Genes (44): MKRN1, DFFA, FCN3, DPH1, GON4L, SPATA6, HNRNPA3, BOD1, CBX1, SLC35C1, STAT2, MAN1C1, ESR1, NDUFB11, SPECC1L, TH, HELZ2, PARS2, RPL29, ZNF587, NTAQ1, XPO7, TUBB4B, MTFR1L, UCK1, COG7, P4HA3, PSMC1, FIS1, LDLRAP1, MTERF4, ALDH1L2, KRT81, MSN, MFSD2A, TMEM53, CNIH3, TTC28, RAPSN, OPCML, HEATR1, PSME3IP1, SUOX, NUP155
Column: cddis2013211x6.pdf-237-NTNG1
Caption: Click here for additional data file

Genes (39): TRUB2, RHOC, EID2B, ARID1B, MAT2A, SEC22C, SERTAD2, SFXN4, UTP11, LGR6, RPS7, NR3C1, FLYWCH1, GPATCH8, SP3, STARD9, RPS17, ULK1, SLC1A3, LRFN1, RPL13, HARS2, PTP4A2, NDUFAF2, EMC9, LYRM4, PTGR1, ACTG1, COL26A1, NGDN, BUB3, TRIAP1, LAS1L, BTNL2, CDC50B, LSM12, STK11, CTNS, CNOT2
Column: cddis2013211x6.pdf-238-A_24_P306754
Caption: Click here for additional data file

Genes (42): SDK2, SLC39A3, POLR2J2, RAD52, RXYLT1, BEX1, IDH3G, SPTLC1, TIMM17B, SS18, MED17, RPS25, RPL23A, CRTC1, NSMCE1, NDC1, MRPL46, E2F6, GPR119, CRY2, PAXX, NSFL1C, RPS18, RBSN, RPS10, RPL13A, BOD1L2, TEX264, VMA12, MED21, RPAP1, B4GALT3, EFNB3, MAPKAPK5, RMC1, MRPS18A, CNFN, RPF1, TMLHE, CMC2, SRP72, PA2G4
Column: cddis2013211x6.pdf-239-ENST00000361800
Caption: Click here for additional data file

Genes (35): BRAT1, GNA12, GBF1, JAK2, IL17A, UGT2B17, MTMR9, DNAJC12, FARP2, HECTD1, ATF1, RAB14, NBN, ATP2B1, SYT15, KRAS, PYM1, DYNLT2, LNX2, PIP4P2, PCMTD2, ZNF146, SMCHD1, KCNK6, CRYGA, MRTFB, STAT4, ZNF558, RPP14, NFAT5, ACTL7A, TSR1, TSPYL1, SMIM8, RCN1
Column: cddis2013211x6.pdf-240-C6orf70
Caption: Click here for additional data file

Genes (42): ALG6, CACUL1, PSMD5, ARHGEF12, SHC2, CBFB, GADD45A, ELOVL5, PRRC2C, MFAP4, CYP2B6, LRPAP1, RUNDC1, MAN1A2, ADGRL4, RORA, CCDC6, C19orf12, H2AC1, ZACN, PTS, ZC2HC1A, ABCB10, HSPB9, SLC12A7, RBMS1, C1orf122, MYH10, ISLR2, ADAMTS4, AAMDC, RTKN2, DOCK7, FERRY3, PBX4, AGFG2, WWC2, PRKCI, IL1R1, ZNF99, HEY1, L3MBTL3
Column: cddis2013211x6.pdf-241-BC070363
Caption: Click here for additional data file

Genes (39): HRK, DCAF4, TMEM97, MTIF2, WDR35, NEK7, NME7, COTL1, ARSD, PXDC1, PTGS1, RALGDS, PTPN1, ARHGAP42, SPICE1, LCE2A, UCN, KLF12, TMEM160, CHODL, PUS3, PSMD12, YWHAG, SGCA, METTL18, NCOA7, ZC3H11A, IFNL2, ACP1, MTMR2, PPY, LARP1B, TFPI2, PAQR3, TUSC2, SLC22A23, MYL2, ARL1, TM9SF2
Column: cddis2013211x6.pdf-242-AMIGO2
Caption: Click here for additional data file

Genes (50): TMEM60, ATP5MC3, PPFIA4, DCLK2, GALT, DNAJA1, PPP3CA, NUFIP1, LUC7L2, CGRRF1, ABI2, RTL8C, NKAP, CAPN7, SLAIN2, CYFIP2, AP3B1, THOC1, RAD21, GOLGA7, PGM3, PAFAH2, KRTAP4-1, SRP9, CTSH, IFT52, ABCC3, MTRR, FDX1, COPS9, TMEM205, NAPEPLD, TMX4, CHID1, ZNF655, CBX7, GABARAPL2, ANO4, SOWAHA, DGUOK, BTBD3, DNAJC3, HMG20A, RMND5A, FAM76B, ADAM10, ATP5F1E, GADD45B, WDR41, GNG12
Column: cddis2013211x6.pdf-243-C17orf46
Caption: Click here for additional data file

Genes (43): MTPN, SNX5, TAF1, CDC27, NDST1, YTHDF1, DDX18, CTNNA1, NBPF3, TOP2B, CEND1, SQSTM1, KIAA2013, DDX1, UBQLN1, BECN1, ZNF562, STOM, USP35, ARMH4, PHETA1, UQCRH, POPDC1, CREB3, TOMM7, CC2D1A, LINS1, UBA6, LCE3B, CRELD2, MMP19, ATP5MC3, DESI2, DBN1, TCP1, ACO2, SLC11A2, SDHD, YWHAZ, CABP7, FAM241A, UNC45A, UBL4A
Column: cddis2013211x6.pdf-244-SAPS3
Caption: Click here for additional data file

Genes (39): COQ3, FLOT1, TLE1, PYCR1, CTSA, FN3KRP, LMNA, NF2, AANAT, MCC, LRRC8E, LRRC41, TPRA1, UFD1, SLC2A3, HNRNPA0, CCDC92, ABHD2, SLC43A1, TNRC6B, SMPD1, WWOX, KCND3, IHO1, GALNT10, METTL21A, HSPA8, LMTK1, RTL6, PLEKHM1, CACNG5, ADAM19, PUM1, NOPCHAP1, CCT3, POLD4, TAS2R60, TEX261, AGAP4
Column: cddis2013211x6.pdf-245-BC063506
Caption: Click here for additional data file

Genes (45): MEF2C, ARHGAP26, NREP, EFS, MEGF10, CYP4F2, ZNF134, MAGED1, SPNS2, MAP7D1, PIGL, EBI3, ACHE, GPX7, GABPB2, DNAJC4, VANGL1, HPCAL1, NT5DC2, PSAP, NUDT4, CEACAM19, AMBN, ZNF48, RUNDC1, RPL7A, WDR27, BZW1, GABRG2, CCDC40, DHFR2, WDR83, GSTO2, ZFP36L2, HSPD1, MLXIP, TSPAN14, EVI2A, DUS4L, SNRNP40, ZDHHC7, TMEM252, SLC2A4RG, PLXND1, CHDH
Column: cddis2013211x6.pdf-246-LOC441783
Caption: Click here for additional data file

Genes (45): ARRB2, ARPC3, AVIL, RPA1, YWHAE, LHFPL5, IFNGR2, ZNF395, RRP12, TBC1D2B, TRAPPC2L, CD14, AZU1, ULK3, UCKL1, UTP25, CPT1C, ABCA8, ARID5A, ARMCX1, FLOT1, CTDP1, CLN3, UBE3C, OTUB2, L3HYPDH, ATP6V1E2, SGSH, HDGFL3, ERRFI1, HADH, MYADM, ERI1, CSDC2, TAF15, CCDC117, UBE4B, HNRNPA3, PPM1J, U2AF1L4, OXT, RBM12, SIPA1L3, ACTB, NEUROG3
Column: cddis2013211x6.pdf-247-TNFAIP8
Caption: Click here for additional data file

Genes (41): RPL22, CHD3, PLD3, TKT, PTPRR, AHCY, KNTC1, HLA-F, SPG7, BANP, GGT7, HNRNPA3, PTPN18, DYNC1LI1, TCEA3, CNP, SEC61A2, CLCN2, TNFSF4, MYOM2, DGKD, METTL9, SLC12A4, TSNARE1, PFKL, NSMCE4A, SGSM2, DCP1A, COPG2, LYZL2, CLIP2, INPP5E, MUC20, EOLA2, POP4, FBXW4, ZFYVE21, GPR37L1, CKAP5, HBEGF, ANKRD36B
Column: cddis2013211x6.pdf-248-PRO1073
Caption: Click here for additional data file

Genes (39): PVR, PLEK2, STAT6, DGCR2, TIRAP, ZBTB48, SPG11, WDR83OS, CTNNB1, IPO9, ARHGAP35, PNKP, ZBTB43, LRRC8E, IL17RC, ANKRD37, SRRM2, DHCR7, PAMR1, SEC23B, TRPC4AP, FOXP4, ABCC1, AGAP1, ADCY4, KLK3, PON3, NELFA, PDK1, SPIRE2, EBNA1BP2, PEAR1, CREB3L2, IDH1, PPP1R16A, MCM6, SH3GL3, GOLGA3, FNBP4
Column: cddis2013211x6.pdf-249-BZW2
Caption: Click here for additional data file

Genes (43): PRKCA, MCPH1, PDLIM5, ITGB1BP2, CTDSPL, ITGB3, MFSD2A, FJX1, MDP1, KIAA1549L, TUBGCP5, CDC42, SLC14A2, PCCB, CNOT4, BTF3, ZNRF1, RPL7L1, KRT14, SF1, CAND2, LSM7, MITD1, POLR2J, MBP, UQCR10, PMPCB, FARSB, SNTB1, CHST4, RFFL, YPEL4, GGCX, NF1, NONO, PPP2R5A, SLC37A3, DLST, RPS6, COQ9, ARSI, APP, ADAMTS14
Column: cddis2013211x6.pdf-250-LOC440292
Caption: Click here for additional data file

Genes (43): AGGF1, NAA40, BCAT2, KCNK15, CUL1, COL11A1, CDK9, NSA2, PSORS1C2, AP2S1, ZNF280A, COMMD4, HMGN1, SEC11A, PLA2G3, LRFN3, DUOXA2, MRPL27, LRRC51, PLLP, COPRS, PRMT3, NTF3, CSH1, RMDN1, DOK4, ARHGEF10L, CREB3L3, ITM2C, GABBR1, HAUS2, ANKS3, CCL24, RPL9, AHNAK, FRMPD3, WDR83OS, PTP4A2, TESK1, BOLA3, SLC12A9, MMP28, PHB1
Column: cddis2013211x6.pdf-251-BC112973
Caption: Click here for additional data file

Genes (44): RPS15, PML, TMEM25, NCOR1, MID2, OTUB1, UFSP2, DET1, CHCHD3, LAMTOR1, OTOS, CLPP, SPRR2B, KRTAP11-1, RPL35, CPLX2, BCL7B, BCS1L, SPRED2, ABHD4, S100A11, TRMT112, EXOSC7, AKIP1, BLOC1S1, MRPL49, RPS11, PTP4A2, MRPS26, ARL6IP4, NDUFAF2, KDELR1, DHH, TPM3, PMS2, PFN1, HOMEZ, MGRN1, ZKSCAN2, DARS1, LYL1, ACAT2, NCBP2, NAXE
Column: cddis2013211x6.pdf-252-LOC731224
Caption: Click here for additional data file

Genes (42): TRIM13, ARL4A, BKGD, WNT3, TRIM44, PPT1, ZNF117, PIWIL4, DCAF10, PREP, PSMD3, RNF34, OPTN, H3C12, CCDC89, SVBP, KRT34, RPP14, FTMT, LTB, MPZL1, GAB1, MRPS22, RAMAC, ATP11C, TRIM11, DAGLA, HMCN1, ANKRD10, MRPL4, COTL1, ADI1, HPS3, TAF10, MIMS2, EPB41L3, PRR13, ZC3H13, TMX3, ASCC3, GGTLC2, RPL21
Column: cddis2013211x6.pdf-253-BC071734
Caption: Click here for additional data file

Genes (31): CPNE8, PGAP1, DAD1, NFE2, DLL3, ZMIZ1, IFT43, TP53TG3, NUDT13, MYO1F, RAB11FIP2, TP53BP2, SLC30A5, IPO11, CSE1L, KCNK6, SP110, DOCK11, RBM39, PAG1, MYCBP, MDFIC, TBL1XR1, ITSN2, ADI1, C8G, PLGLB2, GABARAPL1, HAUS6, SMYD2, GMIP
Column: cddis2013211x6.pdf-254-DIAPH2
Caption: Click here for additional data file

Genes (38): SLC16A3, APOLD1, CDKL5, OAZ3, ABHD13, CCDC50, CFAP251, DNAL1, ACOT2, SERPINA1, HENMT1, FEM1C, ZNF429, CEBPB, LRRC37B, PHF11, ACOT7, RAB5IF, CAV2, LAPTM4B, DPM3, SEC11C, HEXIM1, RMP64, TOMM20, ECT2, UFM1, SYT15, NDUFAF6, KATNBL1, GP1BB, TSPYL2, NARS2, NXT2, TRIM2, HIVEP3, TMEM170A, SUCLG2
Column: cddis2013211x6.pdf-255-PHLDB2
Caption: Click here for additional data file

Genes (43): SDHD, PLXND1, AVPR2, SRSF8, IGFBP2, DUSP11, DAD1, BICRA, SF3B5, ACTR2, RBM12B, HPF1, STEAP1, PCDH18, MORN4, ALAD, RPS27L, UBE2F, KAT6B, ERMAP, DPM3, SEC61B, EMCN, SAMD4A, ABCD4, MRS2, SLC12A2, PGRMC2, FOXN3, SHANK3, KIAA1586, CKMT2, ZNF347, PTTG1IP, HTATIP2, PSPH, ANK3, FBXO25, TSG101, COX18, SFTPC, METAP2, ZNF197
Column: cddis2013211x6.pdf-256-SFRS11
Caption: Click here for additional data file

Genes (44): SUGT1, TMEM128, MCFD2, GPR135, EDIL3, GPHRA, CTTNBP2NL, DAPK2, TUBA8, DPP7, ENDOG, UQCRC2, SGCB, POMP, VAPB, NDUFS8, ACP5, OTUD4, TRIM56, PIERCE2, ORAI2, YWHAQ, TOR1AIP1, COTL1, DPP8, NTN4, RAB11A, RB1, NFS1, ARL1, LY6G6C, MYL5, PFKM, COXFA4, ANXA11, VANGL1, NDUFA13, ARL8B, PPP3R1, VAMP3, TMEM116, DNAJA1, MTX2, BTBD7
Column: cddis2013211x6.pdf-257-THC2768767
Caption: Click here for additional data file

Genes (41): TMEM80, LIFR, SETD2, PPIAL4A, RNF145, LSM11, LRP3, EMC4, NRSN2, USP54, PRMT7, METTL22, EPC2, ZNF48, TP53BP1, TXNIP, S100PBP, CNOT7, POLRMT, COX7A2, PLPPR2, LMF1, TRPV2, WNT6, PLK3, NAA50, TP53I13, MRM1, EMD, GTPBP1, ZNF200, STAT5A, MMRN2, STRIP2, PKNOX1, INTS12, COX4I1, NUP43, SKP1, GPR161, SLC6A18
Column: cddis2013211x6.pdf-258-LOC644232
Caption: Click here for additional data file

Genes (42): EARS2, TRPM5, HERC2, BEND6, GGT7, CD59, DPH7, OPLAH, ALG3, TOMM34, KRT17, PAK1IP1, PODXL, TMEM164, PPP2R1A, PLAAT1, SYNGR4, LGMN, PHF7, CCN1, PDZD7, AMPD2, ANO10, EPG5, INHBC, TMEM234, GHDC, CYP20A1, KLC1, PAAF1, ZNFX1, NAV1, SPAAR, PLPBP, ANKRD13A, ATOSB, PRPF6, ZNF341, SYS1, CACNA1C, DLX2, GAS2L1
Column: cddis2013211x6.pdf-259-MGC34800
Caption: Click here for additional data file

Genes (37): TMEM268, GRIN1, C1QTNF1, KCTD12, ST3GAL3, C18orf54, GDF15, FGFR1, IQSEC1, MESP1, POLR2H, SLC25A19, B3GNT7, FBXO17, GDF5, TACC1, CIRBP, MPRIP, CDR2, MED8, LMF1, ALKBH8, CENATAC, PSAP, BOP1, DEDD2, CFAP107, RHOD, UROD, WNK4, TRIOBP, MIDEAS, TUBB8, ASRGL1, ACO1, DNHD1, SEMA3C
Column: cddis2013211x6.pdf-260-LRRK1
Caption: Click here for additional data file

Genes (41): PRICKLE3, DOCK5, P2RX3, CTSS, TRAPPC3, KRTAP5-9, SH3KBP1, MYO1C, GLI2, HAX1, MAP4, H6PD, HPCA, ZNF641, TMEM127, PTPRG, ZAN, RPL36A, CRLS1, WDR81, TMEM131L, ST6GALNAC6, WAS, CCDC88C, ASB8, SRPRA, SLC29A2, TRAF1, SNX11, CLDN3, PGK1, RNF5, AFG2B, TRIM16, DCTN5, SLC39A7, RGL2, TTC17, TMUB2, IKBKB, TP53I13
Column: cddis2013211x6.pdf-261-DAGLB
Caption: Click here for additional data file

Genes (42): FYRD1, TRIM62, HVCN1, GEM, EXOSC6, CD151, ZDHHC14, PARD3, TPGS1, PANX1, CEP95, CPQ, NR2F6, GLRX2, HDAC8, HABP4, EDA, ECH1, SCAMP2, WDR83OS, CDC42EP1, PRKAG1, PDLIM5, ERCC2, ODAD4, MYO1C, SMAD2, EIF4G3, UGGT2, ENO2, SCARB1, ANKRD13B, EXT2, FUNDC2, KCTD5, TWIST1, AAK1, SCNN1B, DERA, C9orf40, GPHB5, ADAM15
Column: cddis2013211x6.pdf-262-BRCA1
Caption: Click here for additional data file

Genes (36): WIPF2, SCRN2, AP2B1, ACER1, LCK, FBLN2, NT5C3B, FOXN1, RPL23A, GGA1, GCM1, EVI5L, TAOK2, ELAC2, NAGLU, LCE1D, DDX52, HOXB5, DUSP8, QSOX1, PVR, SFT2D3, GNPNAT1, SYN1, FZD8, TEAD3, SOCS2, ZFHX3, TESK1, SLCO3A1, CALCOCO1, RASAL2, BRD3, SLC9A9, CNGB1, SOCS7
Column: cddis2013211x6.pdf-263-SLC35F2
Caption: Click here for additional data file

Genes (38): CDAN1, TTLL3, SRSF6, SHLD1, RUSF1, UQCC2, TMEM145, PSMD4, CASZ1, ZPR1, CD300LB, HMGB1, SLA, PSMC3IP, RPS6KB2, IL10RA, FILIP1L, PDCD6IP, NUDT11, TRIP10, ACAA1, FAM90A9, POP5, SMYD4, AGPAT5, CRACR2B, RPL13, TRMT2A, YKT6, NIT1, TNFRSF4, RLIM, RNF166, ABCC9, CTNNBL1, BGLAP, GPER1, PPP1R3E
Column: cddis2013211x6.pdf-264-C10orf47
Caption: Click here for additional data file

Genes (42): KLHL42, DCAF11, MUC3A, PYCR2, ERLIN2, KRT16, DPP3, DHDDS, KBTBD11, GNE, UBE2G2, ABT1, RTL5, SEC23B, NEK11, SEC14L1, SMURF2, NR1D1, GPR162, SOX18, ULK4, ACLY, PITX2, OTULIN, BLTP2, DCBLD2, MAN2B2, SLC5A2, CRYBB2, NUDT14, SPACA3, E2F6, NRP1, IDUA, KBTBD6, GPS1, SLC6A4, ETV6, SKA2, ARF6, TUBB6, AP5S1
Column: cddis2013211x6.pdf-265-TRIM37
Caption: Click here for additional data file

Genes (36): FAM124A, RPS27A, CACFD1, MRPL14, RAB43, C15orf40, E2F6, ZNF771, BCO1, TRABD, RNH1, SEC16B, CCDC71, ALG13, ZCCHC4, RPL37A, NMT1, SCRG1, LDAH, LY6G6F, VTI1B, PXK, PTP4A2, PPTC7, ZNF66, CPSF6, ACO1, STK40, SSBP1, CHCHD3, TMUB2, ZNF275, MANBA, WIPF2, CDR2L, VEZF1
Column: cddis2013211x6.pdf-266-RBBP7
Caption: Click here for additional data file

Genes (48): MTX1, RPS27A, PARP2, MTHFSD, RPL23A, NUP153, TBP, PHACTR4, RPL21, USP4, POLDIP2, NOL7, GABPB2, STX2, MEF2D, MAP3K11, PSMB1, RIN2, SCLY, SEMA6C, KLHL42, LINGO1, SHARPIN, ZNF77, FAF2, SRSF3, CHMP7, ABHD17A, DNAJC19, CR2, POLR2G, PUSL1, ERC1, BUB3, RPL23, LRRC47, CNNM4, ARIH2, TRMT112, ACAT2, RPS26, SYNRG, VLDLR, COMMD4, RSRC1, PSMB6, GTF2H3, G3BP1
Column: cddis2013211x6.pdf-267-LOC646875
Caption: Click here for additional data file

Genes (43): PNN, LAMP2, NOAZFP, FOXO4, SLC8A3, ZNF514, GLCE, PPWD1, ANKIB1, TRMO, ZNF154, CCDC66, RAN, KAT6B, SLC60A2, SEC13, ACAP2, TXNL1, ZKSCAN4, ICE1, THAP3, PTOV1, KIF3B, SERBP1, RPL39, PPP1R16B, TRIM37, OSGEPL1, ATMIN, STX3, ZNF780B, CNOT6L, KDM6A, FAM50A, UBA52, NTPCR, PIK3C2B, MPP3, COMMD1, XCR1, RNASET2, MED10, UBE2Q1
Column: cddis2013211x6.pdf-268-FUCA2
Caption: Click here for additional data file

Genes (37): NKRF, NDUFB5, L3MBTL3, SSH1, GPX1, OBI1, MPHOSPH6, RNASEH2C, WDR19, BRCC3, BHLHA15, RAD54B, MEX3D, C2CD2L, CARD19, MICB, SCRN2, ERG, SUMO2, ASAP2, SRP19, TBPL1, SDCBP2, DNAH11, USP34, EPM2AIP1, SLC25A24, ZNF644, CELSR2, HYCC1, TRA2A, ZFTRAF1, LGALSL, PRPF39, FOXN2, RBM3, ALDH2
Column: cddis2013211x6.pdf-269-PGBD3
Caption: Click here for additional data file

Genes (46): RWDD2A, KRTAP3-1, STK38L, PRCD, NUFIP1, MRPL43, ZNG1B, RAB14, RASD1, SMC2, AKR1B10, MOB1A, ANK3, CUTC, LRRC34, CCDC50, HMGB1, COL12A1, RAB3B, FIGNL1, OXSR1, PCTP, HGF, CUL4A, APBB1IP, ARL6IP6, ZNF516, PSTPIP1, CNR2, COQ8A, ULBP2, MBOAT2, RAB9A, MFGE8, DYRK1A, SUB1, NUDT4, MT-ND3, DCAKD, SLC25A14, PTPN13, MR1, SUMO2, PARD6A, GPR161, H6PD
Column: cddis2013211x6.pdf-270-ASAH2
Caption: Click here for additional data file

Genes (38): PTPMT1, GSTM4, SERPINB1, ELK4, MEGF6, ZNF700, RHOBTB1, PDE4DIP, SLC67A2, SGTB, E4F1, TDRD3, CHD9, CUEDC2, ENTPD5, C1orf198, ALDH4A1, SETD2, RFX7, ATP23, OXCT1, RAN, FAM222A, ANO4, CYP24A1, DNAAF19, TSTD2, ATAD2B, TNS3, RAB2A, TRIM33, PIGH, MPHOSPH9, HNRNPU, ZNF594, EXOC4, MYLK, ATP6V0E2
Column: cddis2013211x6.pdf-271-FBXL15
Caption: Click here for additional data file

Genes (41): FBXL4, CIMAP1D, SRSF7, DPH3, ALDH16A1, LHPP, CLCC1, CBX3, BRSK2, PRSS23, LAP3, IK, CXCL14, RELL2, CAV2, AFTPH, MTCP1, ITCH, SARDH, DAW1, HLA-DOB, OR10J5, PPP1R2, UBE2G1, TXN, MECP2, KIT, GLMN, ANKRD6, MEF2B, PRKAB2, FRG1, RAB4A, SUB1, CPM, EIF2B1, DDX47, ITGBL1, TTLL3, ZNF565, ANXA8
Column: cddis2013211x6.pdf-272-A_24_P119094
Caption: Click here for additional data file

Genes (46): EXO5, ZNF2, PTGES3, OXSM, ZC3H11A, NDUFV3, STRAP, ARMCX6, STAU1, GIT2, ABCE1, TUSC2, ORAI2, DDX24, NCS1, UGCG, COXFA4, CCDC59, UBE2F, YWHAZ, AKIRIN1, ADGRL1, NDUFB9, COQ5, CACNA1C, SLC30A7, CROCC, KIF18A, ANXA11, MYL6, CDK14, CRBN, UBXN2A, CDC123, COG5, RNF115, BTBD7, VMAC, SNRNP48, MKKS, TTPAL, ZNF18, CLIP3, ARPC5, THOC7, SGCE
Column: cddis2013211x6.pdf-273-TPT1
Caption: Click here for additional data file

Paper: PMC3702285 (part 4 of 6)
